Source: Rummagene, which extracts columns of genes from supplementary tables. Genes are given as human symbols even where the study used another organism, and not in the table's order.

Genes (1467): USP32, APEX1, SEC11A, ZRSR2, PCYOX1, HAVCR2, NCALD, CRIPT, ATXN7L3B, UQCRQ, CD151, LPIN1, ACAP1, PGD, ERBIN, PWWP2A, FKBP1A, PACS1, SEPTIN6, SNRPN, EXOC1, LACTB2, KIF3B, ANKZF1, SPG21, PAFAH1B2, CMPK1, TPP1, TXNDC17, ARIH2, MACROH2A1, RWDD1, PPP6R2, HPS3, TCIRG1, ADAM8, ENY2, PPP3CC, PRDX5, POM121C, CDK7, CHD3, VDAC1, LSM4, EIF4EBP2, AEBP2, MRPS18B, SRP19, WAS, PPA2, CD81, ST6GAL1, YWHAH, MRPS35, CYB5A, GNL3, PLCL2, TIMM10B, TGFBR2, ELL, TPD52, EMC7, KIAA0040, DDX24, MS4A1, SPOUT1, TRA2B, MR1, RBMS1, PDLIM5, RBMX, MIER1, INPP4B, KIF16B, CASP10, RTN3, CORO1C, PSMD8, IFNG, SLF1, RABGAP1L, DST, MRPL58, THEMIS, ANXA4, TRIM52, HPGD, SVIL, DAAM1, HELB, SORT1, KXD1, ARL14EP, BEST1, IFITM2, GTF2A1, PPP1R18, AGFG1, COX15, HBB, RNF167, TANK, MLLT6, HSD17B12, ANXA6, HMGA1, UBR1, SCFD1, HDGFL3, SEMA3C, DENND4C, TUBA4A, GLCCI1, PTMS, COA3, TRIR, PDLIM1, SNX20, CBL, C1GALT1C1, TAP2, TMBIM1, ATMIN, GLUL, EEF2, TGFBI, PSMA6, HELLS, CHD1L, GMCL1, SLFN11, MED1, PRKX, GLIPR1, SRA1, CD48, BTN3A1, PTP4A1, TNIP1, BRAP, PSME1, F2R, SNRNP27, RPA2, EIF2AK4, PMM2, MTLN, ACOT9, ANAPC4, CREBBP, EHD1, DDX6, PDE7A, GLDN, HNRNPH3, DENND2D, ANAPC16, CRLF3, TYMP, SP140, EXOC5, EPM2AIP1, RAB37, LYRM2, TUT4, TXLNA, CLU, LARP1, MYO1G, FIP1L1, YWHAQ, DPP7, ADPGK, ANAPC7, PIM2, PTTG1IP, PIK3AP1, PPFIA1, CRTAP, TRIM13, AATF, DUT, JAKMIP1, GPX1, GALC, HEATR1, RASAL3, FOXP1, UBE2T, FAM111B, UROD, COMT, RNF149, STAC, MYDGF, CCDC88A, TMEM38B, MDH1, S100A11, ATRAID, XBP1, EVI2B, NMT2, MCEMP1, RBX1, ZNF276, DNMT3A, LRIF1, SMAD5, GSTO1, SYNGR2, GNPTG, GIMAP6, PHF5A, FHL1, RAB10, SERINC1, SASH3, SLC7A6OS, MSH6, COPS5, RBCK1, AHCYL1, ARHGAP4, TIMMDC1, KLHL24, WIPF1, COLGALT1, HSD17B10, CPSF3, LINS1, OGFRL1, TIAM1, NIPSNAP2, CYCS, ODF2L, UNC50, TOX4, OPA1, NUDT9, STRBP, ACER3, KCTD7, EIF2B4, PSTPIP2, CLASP1, HOPX, TLE3, MAP3K8, SMARCA5, MOSPD1, DAP3, RRM2B, VDAC2, CORO2A, RER1, CEP162, SMIM20, HSDL2, TTC39C, TERF1, ASXL1, GM2A, MTERF4, RPL18, MACF1, GBP4, CAMK4, DRAM1, VPS54, SUSD6, TPI1, SHTN1, HNRNPA0, UQCC2, ABHD5, RNF216, CCDC85B, MRPL14, ARAP1, LETMD1, RSL1D1, PYCARD, ATG16L1, APIP, IP6K2, MSI2, TAP1, ZSCAN32, CHCHD1, SNX2, ZFAND5, GABARAPL2, COTL1, RAB33B, NRAS, TSPAN3, SKAP2, CENPC, LTAP1, ABR, DHX30, IL18, CD69, GNPTAB, NBEAL1, PDCL3, RPL13, GLRX, OMA1, PATL1, GPR171, CCDC18, PYCR2, PCNP, DPP4, NDUFAF3, TRNT1, EEA1, NOPCHAP1, BMI1, TP53BP2, MYL6, FEZ2, ZSWIM7, RPA3, C1D, TBC1D15, VBP1, PTGER4, NAGK, QSER1, SNX4, NOP14, LAMTOR5, STK17A, ATXN7L3, HPS5, TSPO, NAA15, TXNDC12, EXOC7, HEXA, TBC1D4, MICOS13, IDH2, RAC1, QKI, SDHB, CYB5R4, RNF7, CWF19L2, CTNNA1, YAF2, AGPAT3, RAD51C, ZMYND11, PLAAT4, WDR76, HLA-DRB5, CMTM3, MOCS2, CTSD, TRIM37, UCHL3, FAABTP, TUBA1B, LRPAP1, ZFYVE16, APOL3, CFAP97, ZZZ3, SLC25A46, STXBP3, ATP5PD, CLTC, RAB1A, VPS8, VOPP1, RNASEH2C, AKAP10, DHRS4, AKIP1, ARAP2, ZNF75D, ZNF143, RNMT, GNPDA1, DPYD, RAPGEF6, TRIM22, S100PBP, CDC42SE2, ITPRID2, NEDD9, FASTKD2, BMPR2, CFDP1, CEP57, RHOT1, OFD1, FLVCR1, ARRDC4, SLC25A19, WDR83OS, DCTN6, UBA5, EHD4, BIRC6, RHOH, KIAA0586, UBA2, EIF4E3, CCDC66, MRFAP1L1, NOL11, RBL2, TMEM156, LIMA1, PSMB10, CCT2, CD46, MSL1, PPP1R2, UPP1, SUMO3, EVL, CUTA, NHERF1, CCPG1, NIPA2, ERVK3-1, GPATCH11, VAMP8, EIF2S2, ZNF700, STIM2, GCHFR, SPPL2A, TERF2IP, SELENOK, DYRK2, DPH3, FYB1, RNF13, G3BP1, CCDC50, CTSS, TMEM263, PKM, SLC71A2, BRI3, MAPK1, JMY, IGBP1, ASPH, MARCHF1, TMC8, ZNF234, CD3E, OSBPL2, TRPS1, API5, EXOSC8, NBDY, CALHM2, CACUL1, CXCR6, SGK1, PPCS, ACOT7, CEP85L, RHOA, COX7B, RFLNB, SFSWAP, ABCG1, SLC3A2, TMEM273, TPST2, SNRPD2, GTF2F2, UQCRC1, CERT1, AIDA, FSAF1, RGCC, WARS1, SUB1, GLO1, ZNF791, ELK4, CTBS, SVIP, SMIM10L1, FBXO25, MPC2, ARF4, RCN2, NCEH1, MYO6, MARCHF7, RAC2, AKT3, SLC20A1, UTP14A, COA8, CLPTM1L, SYK, MRPS28, HSBP1, CHCHD10, RPS3, AKR1B1, ABRACL, PPA1, PHF10, AGPS, TRMT11, TP53BP1, FTH1, ZBTB25, ECPAS, ARPC5L, MGAT4A, KATNAL1, RAB2A, NFATC2, NCOR2, MAN2A1, FBXL5, KATNBL1, HAUS2, HSPD1, ATP2A2, STOML2, RPL3, VPS25, RGS19, SPEF2, CIRBP, ABHD2, RPL29, BCAS2, IL32, HSD17B11, HUS1, CLIC5, MFNG, METTL2B, CORO1A, SSR3, ZNF622, PCYT1A, DSTN, RC3H1, ZNF302, ST8SIA4, ORAI2, TMEM106B, STK4, TC2N, ENOSF1, OSTF1, NPM1, NUP214, MTIF2, DNTTIP2, ACBD3, CSDE1, PPM1A, RGL4, PRKCQ, STX12, SEMA4D, CDC73, CD226, TRPM7, BUD31, ATP6V1E1, TRAM1, NDUFB4, SEPTIN11, CCT8, CNOT1, ZNF43, CHMP2B, S100A13, TRERF1, PCNX2, LMBRD1, POLR3C, HIKESHI, TCF7L2, RDH11, HMGN1, REXO2, AP2S1, NAMPT, TIPRL, ID2, WDR48, ERCC6, TMEM167B, VPS37A, MTHFD2, S100A10, KDELR1, STX18, ZEB2, P4HA1, RPS6KA3, CCM2, ATP11A, PARK7, PAPOLG, PSMB9, ING2, PLAC8, CEP350, COMMD9, TRIM44, CALU, TMEM60, TRIO, TMED3, ARHGAP35, EIF3G, PSD4, VAT1, AMIGO2, STAT4, EVI2A, BMAL1, ECHDC1, PTRH2, DNAJB14, WASHC3, DCAF5, BCL11B, CLCN3, RAB11FIP1, SNTB2, ATXN2L, CARD16, MTF1, IL13RA1, CD200R1, PPHLN1, PDCL, VKORC1, LIPA, CD5, BTN3A3, SCAMP1, ACADSB, ANKRD44, ATP8B2, NLRC5, AP3D1, CHP1, PFN1, ZC3H8, PTPN12, CHRAC1, BNIP2, LAX1, PLXNC1, FAM53B, ZNF430, GYG1, ARRB2, CHUK, L3MBTL3, CCDC47, SAR1B, PRNP, NUDT2, VPS29, METTL16, EIF4EBP1, DSN1, ATP6V1D, PRKACB, YBX1, CLIP4, DIDO1, EDEM2, MBD4, NUCB1, HDAC1, DR1, SGMS2, CFAP68, VPS39, BORCS7, ANAPC11, RNF166, SRSF4, LUC7L3, DYNC1LI1, CCDC91, PSMB4, LMNA, HNRNPLL, SH3KBP1, MED10, MPC1, ZNF706, AP3M2, MAPKAP1, SDF2, SMUG1, PNRC1, ABCB7, FBXO32, LATS1, PKIA, GNG5, ATP5F1B, ACO1, RHOF, HSCB, TNRC6C, TIMM13, RPIA, MRPL40, LITAF, ZNF267, TMX4, PGM3, ZBTB11, MBNL1, DDX3Y, TSR1, PIK3CB, ARB2A, SUDS3, PIK3CD, MRPL18, ZZEF1, TSPAN17, ADAM17, SH3BP5, MICU1, PDCD6IP, ST13, KNOP1, LAMP1, MKRN1, C9orf72, ARL4A, PSENEN, CPEB4, HINT2, RNF5, IKBIP, LY9, GTF2H5, FUNDC2, SLFN12L, CARNMT1, ATP5MC1, RBM6, GALM, LYSET, PSMB6, DOCK11, DDAH2, DGKD, LEPROT, EXOSC10, PARP8, BICD2, NCKAP1L, TIMP2, POR, ZNF800, ZNG1A, AP2A2, OXNAD1, SUCO, STAT1, ITK, ARHGAP10, ARHGAP45, SFMBT2, TMEM14B, TPRG1L, ETHE1, ACADVL, BLVRA, CDC16, SCPEP1, DCAF6, ACTN4, PHACTR1, COXFA4, PLXDC2, PPIA, FAM120AOS, FMNL2, HIVEP3, GNB5, NOP53, ZNF91, PUM3, ZEB1, MRPS6, HMGN2, MRPS18C, MRPS14, PHB1, MYD88, TXNDC11, ZNF33B, CDKN1A, OPN3, SCAPER, LARP7, CYTIP, CREB1, HADHB, ATP8A1, ADTRP, ACTN1, LBH, VPS36, HM13, ALCAM, MTM1, THRAP3, TRAPPC10, SIT1, HNRNPC, RASSF2, PSAP, NIPSNAP1, GBP5, TXNL1, METTL18, TP53INP1, AHI1, GNAQ, PITPNA, RPAP2, ATP5MJ, NASP, MTO1, PPP6R3, GBP1, MAP4K1, RAB35, FUOM, GNL2, BLOC1S6, TFG, CFAP36, MPHOSPH8, AP3B1, MPRIP, IRF1, DAZAP2, DHRSX, ANXA1, SELENOH, AZI2, BTN2A2, DHX8, DLAT, MRPL35, CEBPB, MGST3, UBTF, NAAA, OAZ1, SRPK1, WBP11, TSPYL2, TARS3, CD6, AFG2A, PPM1B, RPSA2, FBP1, RPS4Y1, NDUFA11, TMTC3, TCEAL4, PHF21A, RPL14, UBE2F, HDAC8, ADAM10, REL, LAMTOR2, ZDHHC3, ATG3, RETREG1, XRCC4, TRAFD1, PRRC2B, MTIF3, DSE, AIM2, NECAP2, LACTB, PEPD, ATP6V1B2, ANAPC13, VWA8, SEL1L, ISG20L2, OS9, HIF1A, TMED9, LAMTOR1, SMS, TSLIG2, CEP15, BTG3, IPO8, NDUFA9, LAT2, HNRNPDL, PSMB8, MARCHF8, TXN, PHYH, SWAP70, SNAP29, CYP20A1, SLC35E2B, TBC1D31, IFT20, NDUFB5, UBE2D2, GTF3A, EIF4A2, COX11, ARHGEF28, DMAC2L, USF3, TCEAL1, ATP5MK, PSEN1, RNF214, SLAMF1, HDGF, EMC10, VCF1, UIMC1, COA5, RIF1, PLIN3, CYB5R3, ARRDC3, RPS4X, CHMP3, RORA, H1-2, TMED2, ERGIC3, MCOLN2, HLA-DMB, BAG4, CCDC90B, DDX10, CD96, MOSPD2, ACSL3, TOB2, WDFY1, DTD1, PSMA2, RLIG1, TMEM50A, TMEM230, NT5C2, MAT2B, OSBP, SLC12A6, HDLBP, TGFBR1, ARF3, XRCC6, FNDC3B, GPM6A, UBC, RPL36, RABAC1, RNH1, USP38, RBM48, MRPL17, PPP2R2B, PELO, NDUFS3, LAIR1, RPL4, SRSF7, SINHCAF, TTC14, PRRC1, PPDPF, MGST2, SOCS4, CRIP1, CLEC12A, TUBA1C, TDP1, EXOC4, PTP4A2, SLA2, BLM, MRPS31, FKBP15, ZNF652, RSBN1, PIGK, COX5A, KCTD20, SKAP1, STK26, GZMH, RUVBL1, CTTNBP2NL, CNIH1, COX7A2, POMP, ATP1B1, TBC1D14, ZFP36L1, MFSD1, UBE2D1, TRAPPC8, GNB4, POLR2G, ANXA11, IRAK3, ZFAND1, CAPZA2, SOX4, KIF22, BID, TRAT1, ZNF438, CCSAP, MED29, AAK1, PDHB, ATP6V0B, TENT5C, ACSL1, EIF1AY, GZMA, KRT10, STAT6, DDX20, MRPL24, DNAJC13, ATP1B3, ITPA, TVP23B, GADD45GIP1, BARD1, PFDN2, SP1, DNAJA2, BNIP3L, GUSB, N4BP2L2, TPMT, ETV1, PRDX4, NR1D2, UBE4A, RABGEF1, CYBA, WDR89, WSB1, ATP6AP2, VAMP3, CD109, LMBRD2, DRAM2, VIM, SRFBP1, NIPAL3, CAT, SAT1, CHST12, RRBP1, ENSA, IPO9, OGA, MAML2, STAG2, SQOR, CDC37L1, TNFRSF10A, GATA3, DMAC1, DMXL2, CEP170, ATP5MC3, ZCCHC2, PNPT1, TMEM219, BTN2A1, PCBD1, OXR1, MYNN, GTF3C1, ALDOA, CD247, TNFSF8, CLTA, NPTN, TKT, SIKE1, POLR1F, KRABD4, PHF11, GABARAP, ARL6IP1, ZNG1B, TAF1, KAT6B, STOM, AK9, GADD45B, KDM6A, FAM76A, COPS4, DNAJA1, ZNF830, SP110, SF3B2, CD55, ZNF25, ERI1, APOBEC3H, SH3BGRL, NIT2, NDUFS5, MAP3K13, RRP1B, RAB27A, NEK7, RPL6, CCT5, RFX7, HAGH, CEPT1, CD40LG, MRPS12, WASHC4, TRPV2, USP14, AQR, ASAH1, TXLNG, UBAC2, APLP2, ERP44, PECAM1, KLRB1, DCTD, SEPTIN1, IDH1, PSMA3, ZYG11B, ABCE1, PIK3CG, PNRC2, CELF2, RPF1, RPS27, POLR2H, SOS1, NDUFA12, TM9SF3, THEMIS2, SDF4, GGA2, FBXW7, MZT2A, UPF3A, SQSTM1, BCAS3, DOCK10, SPATA13, EDEM3, BLZF1, RTN4, TRAPPC2L, AP2M1, NR2C1, EID1, IFNAR1, LAPTM4A, CCND3, TGM2, BATF, ARPC1B, ZNF721, HSP90AA1, JADE1, FBL, EEF1D, C9orf78, TMEM126A, SEL1L3, CAPNS1, TBC1D2B, ADA2, ARFIP1, SARNP, CTR9, UBE2A, CAPG, TALDO1, TFEC, CBX5, CCNB1IP1, SUN1, ZNF331, DCAF17, SETD5, NDRG3, TXNIP, DECR1, MAGOHB, CNIH4, SENP2, SLC4A1AP, SNX3, MICOS10, CTNNB1, IL2RG, CPSF2, MRPS21, PTMA, PEA15, STMN1, LARP1B, AKR1C3, FFAR4, SNRNP70, CD59, ELOVL5, NRBF2, HNRNPM, MTRFR, ICAM3, CCDC7, ERP29, ALAS1, TCEAL8, MRPS33, PPP1R16B, ABRAXAS2, RHEB, PLEKHB2, CISD2, TBC1D10C, LCP2, SKA2, SDCCAG8, APTX, CTSA, NUS1, MMD, SPOCK2, CD36, TRAF3, ACOX1, NDUFS4, LMO4, ARHGAP12, AKNA, TAX1BP1, RFFL, DDX3X, ATP2C1, STARD7, YTHDF2, PNN, DIAPH2, KDM4A, GGCT, LGALS8, OSBPL11, HLA-E, TMEM170A, SUMF2, RBBP6, GLB1, TMEM87B, USP3, H2AZ1, H1-3, CD63, ADA, LIN7C, ZNF268, DNASE2, KDSR, NANS, FER, CCDC107, N4BP2L1, ARHGEF3, CST7, LAPTM5, MTREX, HLA-A, TMEM59, SDCBP, IMPACT, SMIM15, PITPNC1, DPYSL2, TMEM183A, THUMPD3, SRSF8, FCHO2, TRAPPC4, LRBA, PDK4, C21orf91, CNTRL, UBE2V2, FUNDC1, INTS8, TNFAIP3, PCNX4, FOXN2, HLA-DOA, LSP1, PTPN22, DHCR24, ATAD1, MPHOSPH6, FAM91A1, ABCD2, FAR2, MANF, HENMT1, CD83, DCTN5, GABARAPL1, CBR1, ALDH3A2, KMT2A, DHX29, RNF34, PDXDC1, MKNK1, VCPKMT, KLHL6, TUBGCP2, RASGEF1B, CTSC, ALDH9A1, SMAP1, BACH1, DCAF13, NUP58, PRDX3, PTPN9, SLC2A3, VPS35, PSMB5, EFR3A, TRANK1, UBALD2, EWSR1, CSNK1G3, SAMHD1, AP1AR, ATP5PF, TRAF3IP3, RPL28, ZNHIT6, ERAP1, JADE2, TMEM126B, TSLIG1, CGRRF1, CERK, RNASEL, DOK2, RPGR, LYPLAL1, SCML4, PQBP1, HEXB, GLIPR2, TNFAIP8, COX16, MRPS5, GSDMD, LANCL1, VRK2, CSF2RA, PEBP1, BAZ2B, ZNF280D, TFRC, SLC38A6, SMC2, NDUFB6, FNDC3A, RBM39, RXRA, HAUS3, SYNRG, NAE1, PAPSS1, RNF113A, RBM7, RBM22, CCNY, POLR2K, HDDC2, RNF115, ZNF217, HTATIP2, PLAAT3, CCDC59, ZMPSTE24, CALM2, LAMP2, ALDH2, ME2, TPRKB, ADIPOR1, SOAT1, GATC, TAGLN2, C12orf57, ANXA2, PSMG2, GRB2, GPCPD1, CDC37, TTC9C, MDN1, UBASH3B, CYFIP2, UBE2R2, CCNL2, METTL9, VASP, ANKRD13A, METAP1, MRPL48, SPTSSA, IRF2, CALCOCO2, NFU1, MPLKIP, HELZ, UTRN, MAPK1IP1L
Column: Table5.xlsx-T_NK_cells_IDEAS-SS

Genes (285): YIPF4, ARFGAP2, CCDC28A, EOMES, USP9Y, PTPRJ, RIOK2, PIAS1, TIPIN, UBA3, CSE1L, RPLP2, PRPF40A, GRK6, RFTN1, PSMA4, DOCK8, SLAMF7, UBR3, SMU1, TBC1D1, SMURF2, KIAA0232, CRIM1, YPEL2, ITM2A, DUSP2, LMO4, DGKZ, SEC22B, AKAP5, IDI1, VCAM1, GPKOW, ATF2, CGRRF1, RPL39, ARPC2, SH2D1A, JMJD6, CSF1, G2E3, RPS13, CCDC152, KLRC1, RAB29, KPNA6, PDCD10, ADD1, UTS2, PIN1, CEP295, DUSP4, ZCCHC10, RBMXL1, CLEC2B, ZNF22, PLRG1, PIGH, TOX, CD8A, NMI, GZMA, MRPS14, HCST, MTMR12, MSN, ACTR2, CRTAM, CD84, DNAJC13, CABIN1, SPCS2, IPCEF1, IFIH1, UBE2L6, LYST, CTSW, CBLB, BCL2L13, PIK3C3, TNFRSF9, GZMK, METTL4, PDIA3, POP4, APOBEC3C, RPS20, RPL9, CXCL13, KDSR, LASP1, COMMD7, PAIP2, TMEM123, SAMD9L, RSAD2, RPLP0, ITGA1, MPLKIP, TNIP3, UBE2V1, GIMAP4, GABPB2, TPT1, CHST12, SKP1, WASF2, GALNT1, PABPC1, VPS8, FBXO25, USP4, ZNF426, PMVK, NUCB2, TTN, NDFIP2, TSEN15, GBP3, APOBEC3G, RPL11, STIM1, TTC21B, PARP15, TIGIT, B3GNT2, DZIP3, SNX4, ITM2C, JAKMIP2, MTRES1, PSMD1, EIF5, LARP1B, PRF1, CAPZA1, APC, XRCC5, RPL38, NKG7, FASLG, RIGI, XBP1, MTMR1, RPL27, AP3B1, OASL, OAT, DMXL1, CD27, SSRP1, CD4, TLN1, ZBTB2, RPL22, MRPS23, HADHA, BORCS7, ABI1, SF3A3, PSME3IP1, EIF2S1, ETV1, TMX1, PGP, POLR2D, ECT2, MFHAS1, SGMS1, ZCCHC17, PARN, ATP5F1C, MMADHC, FAM217B, CLASP2, CASP7, LRRC8C, CEP44, MRPS10, IL6R, ZBP1, SLFN12, RASA1, CAP1, MBD5, RPL7L1, VPS4A, C12orf75, C11orf58, FHIP2A, ZNF106, NT5C3A, MOB1A, KIAA0825, SEC31A, ZNF570, NELFCD, IREB2, SMARCC2, EIF2AK2, CD40LG, CIAO1, RPS24, NCOR1, LARP4B, PPP1R21, ENSA, PHACTR4, PARP9, CD8B, DDX18, VPS37A, STAT3, CDC42, HAVCR2, OAS2, GZMB, TSLIG3B, PARVG, SNX1, IKZF3, CKAP2, EXOSC8, RAB8A, KLRG1, RBM41, ACAT2, ZNF318, TPX2, THAP6, APBB1IP, ETNK1, CAMK2D, APOL6, ARHGAP26, TRMT6, NRBP1, ZBTB38, STARD3NL, SLA, GAPVD1, TBC1D4, GTF2I, MSL3, MAPRE2, HMGCS1, USP28, AOAH, TRMT112, ZBTB4, SENP5, PRR5L, TNFSF10, YEATS2, CASP4, ERAP2, EPSTI1, CYRIB, EIF3E, PPP1R12A, REL, SAMD3, ORC3, VPS25, SQLE, EEF1B2, CCDC141, DTHD1, PIGS, GBP1, INTS13, PSMC5, PYHIN1, OTULIN, GHITM, CCL5, NELL2, GLTP, JAML, NT5C2, MFF, ZNF655, GZMH, STARD4
Column: Table5.xlsx-T_NK_cells_IDEAS-DM

Genes (166): RPL7, SMNDC1, UBE2K, RXRA, HBB, H1-4, RERE, ATP13A3, ARID5B, SUPT6H, TAF1D, PSMA5, ZNF184, WDR70, TOR1B, IL6R, CXCR4, C1orf21, TPI1, CEP57L1, MYL12B, ALKBH7, MLF2, GATAD2B, ZNG1B, PCMTD2, PKIA, CREM, CDK17, STK38, SGTB, CLIC1, ADSL, MED13L, LMBRD1, SH3BGRL3, KLF2, PABPC1, CARS1, EIF2S3, SLC25A6, ELMO1, TK2, GSDMD, PIM2, RICTOR, METTL5, UBXN2B, MED28, OASL, PTPN13, IL7R, TMEM161B, FKBP5, LTV1, SRPRA, AFF1, UBE2W, DDX10, PSENEN, PDE6D, SESN3, CIAO2B, H1-3, ZFP36, SUPT5H, TFAM, SELL, RHOC, NSMAF, MDM2, LMNB1, ITPRID2, PCSK7, JAML, COA4, GNLY, TRIM26, MDN1, MAF1, SEC14L1, RMND1, RPP38, SELENOF, ZFP36L2, MAP1LC3B, RPLP0, TRAPPC8, CXCL8, HAT1, CIRSR, ORC4, ABLIM1, DYNLRB1, PSMD6, VPS13B, SMAP2, UBE2J1, PIN4, KLHL24, PMAIP1, NDUFAF8, TNRC6A, COMMD2, RPSA, MYL12A, PIGF, SORL1, ADPRM, CLINT1, CAP1, EPC2, C1orf56, RPL22L1, DDX21, CXCL13, ANP32B, EEF1A1, CCDC18, ISY1, C5orf24, PRDM1, NDEL1, SNAPIN, ADD3, MAD2L2, SPTBN1, PIN1, KLF9, CD37, N4BP2, ARPC2, CDC14A, EIF3E, ABHD13, TXNDC15, CBLL1, IL6ST, SATB1, JCHAIN, PDE3B, SS18, PFKP, KANSL2, FAS, CSTF3, PPP6C, H2AC20, TCTA, ISG20, NUP98, UBR4, NFKBIZ, KATNBL1, MXD1, ITPR1, MKRN1, RIPOR2, POLR1D, ZNF789, DUSP16, DAD1, CNST, HPRT1, CMC1, ESD
Column: Table5.xlsx-T_NK_cells_IDEAS-RA

Genes (96): RUFY1, COMMD2, SYPL1, SHISA5, TOPORS, FRS2, PHACTR2, GGNBP2, DDX21, LZIC, HSPA14, LRRC58, NOL7, WHAMM, GLTP, PUF60, MKRN1, POU2F1, FAM114A2, CWC25, ACTL6A, GNL2, RMP64, TSNAX, TOR1AIP2, PAK1IP1, ZNG1B, MLH1, CCT8, KIZ, FKBP2, PRPS1, ZMIZ1, GART, EML4, ARK2N, ABR, ATXN3, EIF1AY, DPP7, POLR2E, SNAP29, CCDC90B, BTRC, RPS4Y1, SRSF1, DCTN2, MPHOSPH10, CYB5B, ALG11, UTY, CEP152, MAD1L1, ATG4A, CHM, METTL2A, LARP7, NBEAL1, ALKBH7, RTCA, DYNLT3, TPD52L2, FAM91A1, CEP295, UTP23, LUZP1, EFR3A, DERL2, TTC39B, PCNX4, CCT4, PIN4, KRI1, SCAND1, GLYR1, SECISBP2L, THEM4, EIF2S2, EBAG9, SDHAF3, TNFRSF1A, DNAJC2, GALNT2, PPID, AUH, SMC1A, WDR89, NVL, FRG1, IMMT, MRPS18A, TCF12, ST3GAL5, PMS2, PRKRA, ZNF234
Column: Table5.xlsx-T_NK_cells_IDEAS-SSc

Genes (346): RBL1, KIAA0232, PDZD8, SP3, HNRNPC, ATM, NUDC, SLAIN2, TERF2IP, DHX29, APPBP2, CIRSR, AQR, RBBP4, POLR2J, NDUFB7, YIPF6, LYST, PDE4B, USP28, MAN2A1, NUCLEOLIN, CDC73, SYNE1, NOP56, SAMD9L, TTN, EP300, NAA16, ECH1, EIF3D, ARHGAP9, KIF1B, TOX, MDN1, RIGI, SRP19, CHD4, CD52, TRAPPC2L, GLG1, PHACTR4, MARK3, INTS13, CEP120, GCHFR, USP8, NIP7, DOCK2, PTPN4, GBP1, TFAM, FSAF1, ITPR1, GBP4, SMIM12, IRF1, EIF4G3, CRNKL1, TCF12, DAD1, RNF139, TIGIT, DR1, AFTPH, UTRN, MSANTD3, ABITRAM, GALNT7, DDX55, VCPIP1, MRPS12, TATDN1, PTCD3, IPCEF1, HERC2, ATF7IP, WDR44, RSBN1, NEDD8, TSN, RBMXL1, COA3, DTWD1, MED30, CBLL1, SLC38A2, S100PBP, STARD3NL, DLG1, YWHAB, KPNA3, SP100, SQLE, THAP6, FIP1L1, RPS19BP1, TBL1XR1, SAFB, ZMYM5, PRPSAP1, GOLGA5, RC3H2, TDRD3, ZNF207, REXO2, MSMO1, CHM, EIF1B, QTMAN, PHF20, C9orf78, GRK6, TSPYL1, GAK, USP47, RBM22, FAM162A, PFDN5, C1orf21, GSDMD, FUBP3, DUT, MTRF1L, HNRNPA1L3, BTN3A2, YARS1, GSTK1, EIF2AK2, IQCB1, DNTTIP2, TMEM170A, RBBP8, CCDC137, HIVEP2, NCOA7, ALDH9A1, CSDE1, CRTAM, INO80D, PPP4R2, VMA22, RNF213, NARF, N4BP1, SEMA4D, TRAPPC3, MPHOSPH8, OFD1, JTB, KDM6A, MRPL35, ADAR, SF3A3, NDUFB8, TGDS, C3orf38, ATP5MC2, NAA15, RNF5, PPM1K, ACTR6, RAB35, MGA, SETX, TMOD3, FYN, TTBK2, KDM2A, MT-CO3, EMSY, H1-3, BTBD10, POLR2L, ARID2, TRIM24, TSPAN31, EZH2, MT-CO2, ARL6IP6, F2R, AIFM1, PIK3CG, RAB29, GIGYF2, PLEKHF2, GZMK, GBP2, FAM193A, CDC5L, SLC7A6OS, IDH2, GIMAP1, MYBL1, ZRSR2, MRPL39, TRIM56, SP110, GMPS, TRAF5, SMUG1, DTHD1, RIOK2, CMC1, ARL6IP4, ATP11B, HNRNPH3, AAK1, SACS, EMP3, DDX1, ZNF708, SUMO1, MAT2B, RBM43, SFSWAP, POLR2I, RTF1, ITCH, UBR2, LSM14A, AEBP2, ZMYM4, AP5M1, CASP4, RPRD2, SLAMF7, TCF25, PSMD8, SLMAP, GPATCH2L, CBX5, PPP1CC, ARHGAP26, S100A4, MARCHF7, MARF1, TNRC6A, MLLT3, APOE, PRR5L, HNRNPD, MARK2, PAPOLA, CUL5, MRPL32, ATP8A1, ZBTB1, BRWD3, ELOA, UBR5, ATP5PO, CST7, TMEM230, CARS1, GIMAP8, EOMES, GMCL1, TUT4, MTF2, C1orf56, ATIC, GIMAP6, TSPYL2, FBXO11, ZBTB11, MTREX, PCMT1, APC, IFI16, SMARCC2, GPRIN3, USPL1, TC2N, SAMD9, CNOT1, DDX24, CHURC1, TMEM131L, IKZF5, HMGCS1, PRKACB, PHF11, CLK2, MRPS21, TMEM208, LRBA, CHD8, XAF1, PDE4D, GIMAP4, BLOC1S4, MRPS7, LMNB1, EIF5A2, MACF1, TOB2, CCNY, ALMS1, ADI1, NOL11, NKG7, ARRDC3, ARF6, TLE3, GYG1, KCTD20, CLCN3, UQCR11, SAMD3, CD27, SLC20A1, EMC6, KIN, COQ10B, DYNC1H1, CAND1, NDUFV2, EIF3G, TRIM22, HIF1A, HYCC2, CKAP2, AGA, SH2D1A, DIDO1, DDX60, LNPEP, AKAP13, ACAT2, PHF5A, GTF3C6, IRF2, NDEL1, SASH3, CNOT2, SMG1, ANKZF1, CNOT6L, DNAJB14, MBIP, MBNL3, TMEM156, TAF1, ITM2C, FASTKD1
Column: Table5.xlsx-T_NK_cells_IDEAS-IIP

Genes (588): FCGRT, SH3BGRL, FNDC3B, IFT57, CD48, MS4A4A, CCDC69, CCDC50, GPR82, PSMA6, SRP72, TLN1, TMBIM6, ATP6V1E1, TXN, FTH1, RALB, IMMT, ZFP36L1, SPN, ABRACL, HOOK3, LGALS8, CNTRL, CASP1, CD44, RPS7, HLA-DPA1, C1QA, CD82, MARCHF1, NEDD8, GCA, ATP5MC3, PPA1, MDH1, SERPINA1, SPEN, OLR1, SHTN1, FBXW7, NCEH1, SEC61B, GZMA, CCND2, RBBP6, ANXA2, CPVL, MBNL1, SDHD, HSPA4, CTSC, CTSB, BTN3A2, NUPR1, LGALS3, H4C3, FTL, CSTB, NCF2, MTPN, IGSF6, HLA-F, NCOA3, MFSD1, HNRNPH1, THOC7, MCEMP1, PTPRC, PARP1, OAS2, ARL14EP, DDX3X, SERPING1, EMB, GLUL, SENP6, RPL37, CTSL, OFD1, ACO1, STAT1, CD63, FCGR2A, PNRC1, CD2, CLEC7A, PPP4R3B, NKTR, ACIN1, GAPT, MNDA, CCR1, CD99, OSBPL11, LBR, GSN, AIF1, SLA, APOBEC3C, FGL2, CD81, SAMSN1, IRF2, LTA4H, SSB, ARHGDIB, RPL29, WAC, UBL5, TAF7, CREG1, GPNMB, RNF130, IFI16, KDM5A, CCDC167, CHCHD2, RPS27A, NSRP1, MGST3, MPC1, ATM, SLF1, SRP14, RAD17, COPS9, CD163, CMTM6, RPL28, NDUFB6, PLIN2, PAFAH1B1, INHBA, RPL35A, TPM3, GPBP1, NAA20, TGFBI, IKZF3, CTSZ, ATP6V0B, PPARG, ANXA5, PPM1K, BANK1, EAF2, PRDX1, CSTA, VAMP8, SEPTIN6, C1orf162, ZNF302, SEPTIN7, LSM14A, HNRNPA1, ZBTB38, ICE2, CDV3, SLFN11, CXCL16, ARHGAP18, TUBA1B, NDUFA1, MOB1A, KIAA1143, RESF1, PTMA, ARL6IP1, HEXB, EPC1, CLEC12A, RPLP2, C1QC, CD58, PLEKHO1, SLC11A1, SMC5, CD74, NDUFA6, COTL1, HNRNPDL, NDUFB9, SPCS2, GLUD1, RBX1, GLRX, TBK1, TMEM50A, SWAP70, GPCPD1, ATP5ME, RBMX, ALDH2, MRC1, BUB3, NASP, EPS15, APOBEC3G, TMF1, FABP4, TAX1BP1, ITSN2, RPL35, HNMT, CHD2, SAMHD1, SNAP23, BIRC3, RALGPS2, TTN, YBX1, ATP6V1F, NPC2, IFNGR1, GBP1, ELF1, IDH1, JAML, RRBP1, MORC3, FCGR1A, CNIH4, AZI2, MEF2A, LEPROT, SMCO4, TKT, UBB, RPS23, RABEP1, LIPA, OGA, CLTA, TTC17, SRGN, RNF13, SMIM30, EPRS1, XPO1, TNFAIP8, CHD8, OAZ1, HADHB, FCER1G, STRBP, ATP6AP2, CTSH, COX7B, BLVRA, POR, APLP2, HLA-E, CNBP, SP140, DNAJA1, TIA1, ATP6V0E1, TXNIP, EZR, UBC, RSF1, HLA-DRA, COX7A2, RPL5, YWHAH, CFD, AIM2, RPL24, IL2RG, RPS15, SESN3, TUBB, TMEM126B, ETS1, SMARCC1, H1-4, ANP32E, RPL27A, PLBD1, RAB29, RPL23A, HCLS1, MME, RNF213, NAP1L1, MRFAP1L1, AFTPH, ADD3, CARD16, HLA-A, WIPF1, CDC42EP3, APOC1, LAIR1, S100A13, CORO1C, GCC2, HLA-DRB1, IRAG2, FAM162A, RPL7A, EIF3J, SHOC2, TPP1, TIMM8B, TPR, EEA1, PAG1, C1QB, CYBA, UQCRB, PITPNB, VIM, S100A4, SCD, RPL4, DAP3, AKAP11, DMAC1, IDI1, PET100, PTPMT1, JAK1, PPT1, MSR1, PRRC2C, CD3G, EPSTI1, RPS10, FCGR3A, YWHAZ, S100A6, NBEAL1, M6PR, CYRIB, BRI3, CSNK1G3, UGP2, CD53, BTG1, CD59, SLC4A7, PDS5B, NDUFS5, REST, FABP5, ITM2B, TCEAL8, PRP4K, TMEM59, GPX1, SLC31A1, CTSD, VPS29, RPL10A, NDUFB3, USP48, PCNP, GLIPR2, PSAP, MYL6, CGAS, VPS36, PPIA, MACROH2A1, ATP5MK, STMN1, HMGN2, RPL36A, CANX, MAN1A2, ALAS1, GGNBP2, NUFIP2, ARPC5L, PCF11, RPL21, CDC40, CES1, SEPTIN11, PDE4B, CAPG, RNF19A, PGK1, SP110, MAN1A1, LAMP2, UQCR10, ITGB2, MBP, RPL13A, HSPE1, ALOX5, STK4, PTP4A2, TRA2A, DAB2, RAB1A, HNRNPD, ASAH1, SEC62, MARCO, U2SURP, CD9, RNASEH2B, DBI, DECR1, ACTG1, ARHGAP25, CCNL1, GBP5, RAC1, CCDC186, LDHA, LUC7L3, TAGAP, RABGAP1L, PHIP, TMED10, TSC22D3, FNBP1, LDHB, ARL6IP5, CDC42SE2, TFRC, COLEC12, ACTR3, POU2F2, PSMA4, LPL, UQCRQ, GSTO1, COX6C, RPS27L, JUNB, MEF2C, PLSCR1, ADAR, GABARAP, SYK, SUMO3, RPS3, RMDN3, ARF6, SRRM2, ATP2B1, SORT1, BZW1, CD3D, EIF3I, SDCBP, GRN, CTSS, TALDO1, RAP1B, TYROBP, SYNRG, SCIMP, ATOX1, APIP, SMIM14, MS4A1, ALDH1A1, EVI2B, CORO1A, RPS19, DPYSL2, SYNE2, CLK1, RPS18, TERF2IP, IL32, TOMM7, STK17A, ANXA1, EIF2S3, HPGD, GPATCH11, RPS27, CTNNA1, GBP4, HNRNPA3, SMC4, BDP1, ORMDL1, ANXA6, ATF7IP, GSTP1, LBH, ALCAM, UBE2D2, VPS13C, TSPO, TAP1, MOSPD2, S100A11, COX8A, CREBRF, NMT1, SH3BP5, KIF20B, UFL1, CD69, ATP5PO, COX6A1, PPP1R15A, ARHGAP30, BOD1L1, CYLD, EVI2A, CHD1, ELOB, STX7, RTN3, NCOA4, RAB13, ALOX5AP, TUT4, DNAJC10, BAZ1B, LAMP1, SLC31A2, ATP2C1, MYCBP2, PNISR, LYZ, RETN, TANK, DDX6, RABAC1, CAT, HLA-DMA, CCDC88A, PECAM1, PCOLCE2, GNG5, USP16, FCHO2, MRPL51, MRPL57, RPL12, GCHFR, FN1, PDS5A, LTN1, CYTH1, RAD21, LST1, NUB1, BPTF, MS4A7, DOK2, RBPJ, HSD17B11, PYCARD, SNX10, PTPN1, CST3, VSIG4, RPL13, DAPP1, MACF1, FBP1, ZRANB2, H2AZ1, RIPOR2, PPP4R3A, RAC2, RGS1, LMNA, TMEM258, ATRX, AKR1A1, SUB1, HLA-DRB5, RPL18A, IFI27L2, CCR5, PPP1R12A, PSMA7, CCNG2, PLXDC2, STK17B, NDUFB1, SAMD9, SMC6, S100A10
Column: Table5.xlsx-B_plasma_cells_IDEAS-SS

Genes (147): RPS20, IFIT2, HNRNPA2B1, ATP5MJ, RAP1A, HSP90B1, LCP1, ZNF22, LARP1B, LTAP1, TRAM1, CAPRIN1, ETF1, GZMB, COPB1, APPL1, RBM39, VCP, TMED10, SREK1, PTBP3, IRF8, CD96, MAN1A1, CNOT6L, CD84, SEC31A, CCT2, CD52, RTF1, RMDN1, TIA1, NRDC, SBNO1, DARS1, SLC38A1, EIF4G1, HLA-DOA, KAT6A, PRDM2, PLAC8, NUCB2, SELENOS, BTN3A2, SYNCRIP, SLC3A2, TM9SF3, MT-ND2, TUT7, IFNAR1, NUCKS1, PDIA3, ID2, CCL5, MT-CO2, EIF5, ITM2A, C1D, CCNI, METAP2, STAT3, JUN, BCL2A1, CWC22, CCR5, NEMF, TMCO1, EIF3M, DDX24, PPIB, CLEC2D, HMGB1, NOP56, THRAP3, CENPC, SON, ZNF24, CCND2, SKIL, MT-ND3, GZMK, RPL7L1, TTC3, RPL38, HNRNPK, HERPUD1, IFI44L, LYST, MFF, DDX6, RNASE6, PSMD7, OSTC, CSNK1A1, EIF1, TRIP12, SELL, EID1, UGCG, NCOR1, SUGT1, CALR, MT-CO3, HSD17B12, MIA3, PARK7, SPCS3, LYN, EIF4G2, PSMB9, PPP2R5C, MT-ATP6, SARAF, XRCC5, JCHAIN, STK4, SMARCA5, NONO, GPR183, EIF3D, UBXN4, ATP5MG, CTR9, MBNL2, RPN2, SMARCE1, OPTN, SRP14, HP1BP3, BRWD1, ZNF644, XRCC6, ERLEC1, ARID4B, EXOSC8, CANX, PPP1CA, SERBP1, SINHCAF, CAT, SEC61B, RANBP1, SNRPE, GTF2A2, SERINC3, APOBEC3G, HNRNPA3
Column: Table5.xlsx-B_plasma_cells_IDEAS-DM

Genes (64): CFLAR, CASP4, SAT1, CELF2, ACTR2, HNRNPA2B1, ARPC2, IDS, ISG20, LCP1, C1QBP, MAPRE1, PFDN4, HMGN1, TPM4, RILPL2, DNAJA1, NIBAN1, SSR4, NBN, LAMTOR4, DDX5, ERAP2, RHOA, DAZAP2, BCAP29, PLPP5, SPP1, ACTR3, ARL6IP5, NDUFB5, LSM6, PA2G4, MZB1, CALM1, PCBP2, DIAPH1, LRRFIP1, SEC61G, TPI1, LAPTM5, ACTB, PIK3AP1, XBP1, SOD2, CAP1, RBM17, COXFA4L3, NDUFB4, UBQLN1, RSRP1, PRR13, EML4, CD46, ZFAND5, MYL12A, PRKACB, CAST, MYDGF, TAGLN2, RAB11FIP1, CISD2, ZDHHC20, G3BP1
Column: Table5.xlsx-B_plasma_cells_IDEAS-RA

Genes (55): SKAP2, WASHC4, PNPLA8, SF3B5, NBN, MDFIC, CIAO2A, DYNC1I2, IFNGR1, NIFK, TOPORS, CCT3, ZC3H13, PPM1G, RECQL, TPM4, FAM162A, XAF1, HDLBP, SELENOT, ACTG1, IARS2, NDUFB4, ABI1, ASCC3, TMEM230, CD86, PSMB8, HMGCS1, DIAPH1, SMU1, SYAP1, IQGAP2, KMT2C, ADSS2, CYB5R4, RBM25, PDCD10, RHOA, NDUFA2, CGGBP1, CCT6A, CIRSR, FYTTD1, PYURF, YWHAB, DNAJB6, SUMO2, PPP1CB, CCDC88A, P4HB, PRPF38B, IL10RB, THEMIS2, PAPSS1
Column: Table5.xlsx-B_plasma_cells_IDEAS-SSc

Genes (79): RGS10, PRMT2, MT-ND3, STK4, ZMAT2, SF3B5, HDLBP, PCBP2, RSL1D1, TGFBI, FAM204A, KMT2C, PABPC4, DNAJC7, SELENOT, ITGB2, IGSF6, ARPC5L, PAK2, EXOC5, MT-CYB, SUMO1, PITPNB, NDUFB9, TRIM22, MT-CO2, LY86, VASP, CHD1, ERGIC2, MCFD2, NDUFS5, BAZ1B, TMEM165, IST1, TANK, CIRSR, MICOS13, SEC31A, ACAA2, CWC22, SF3B2, PDCD10, ANP32A, SELENOW, HMGB1, NUFIP2, NDUFA2, MAT2B, ARF1, NCOA3, SUMO3, TMEM126A, SH3GLB1, SERPINB1, APOE, SERP1, BTK, MT-CO3, IRAG2, CGAS, ATP6V0E1, SPCS2, TRA2A, TMEM70, ETF1, NSA2, SPPL2A, GADD45GIP1, G3BP1, FAM32A, CREBRF, MIA3, PSMA2, PWP1, PPP4R3A, TNFSF13B, GPX1, SNX6
Column: Table5.xlsx-B_plasma_cells_IDEAS-IIP

Paper: PMC11543407 (part 2 of 8)
